Gene lists read by software from the paper's tables and supplementary files (Rummagene). Names were converted to human gene symbols, whatever the organism studied; row order is not kept.

Genes (1598): CFAP300 EMC8 ABHD18 SERGEF EWSR1 BOK RALGPS1 TRMT9B C16orf95 MPZL1 NF2 HPS5 PSMD11 LTBP4 DCLRE1C AFDN FXR1 RIC8B SYNGAP1 AMDHD2 CANT1 RFX2 UBE2D3 ERI2 SPART POLL ANAPC4 PRUNE2 HLA-DMA AP5Z1 ZNF532 RNLS TMEM106B CHRNA9 STAT1 DOP1A RCOR3 TLE3 PLCD4 SZT2 PPP6R2 GLS NBPF14 SYNC TM7SF3 ABI1 TBC1D31 SMC6 UNC5D KDSR PIGA NDFIP1 CHRNA5 ENTREP3 TEX264 PLCD1 DCXR SP2 MTRF1L PIK3C2A ADAM17 SPAG17 C3orf18 NCOR2 CHCHD6 TDG MGST3 PSRC1 EFNA1 CDCA7 TBCEL KLHL8 RAB11FIP2 SEPTIN11 TMEM116 SF1 HAGHL PDE9A ITGB1BP1 SERHL2 ARRDC1 DSTYK TUBGCP6 R3HDM2 CENATAC CPA6 CNIH4 EPC2 AGPAT1 SRSF4 TRMT6 ZNF280D EIF4G1 POU2F1 UTY DROSHA PTPRE ZNF33B HDLBP SEC16A REEP5 TAF15 ATG13 TMEM181 SLC9B2 XRN1 DNAJC21 SETMAR JOSD2 CIART ZNF71 FGFR1 TTC31 PAQR3 RWDD3 THUMPD2 SMIM7 IGF2BP2 ADCY7 CDK5RAP3 IDH3G ZNF180 CCDC57 TM7SF2 GAPVD1 AXL ATRX ZSCAN32 LRRC4C TMEM106C STARD3NL ATOSA DCAF5 MX1 BCKDK KIAA1191 PRR11 FHIT SENP3 IL17RC GCDH TMBIM4 PRR14L LIN37 OSBPL3 RABGEF1 SKA3 RMP64 LIMCH1 BTBD3 SLFN11 USPL1 TPRA1 SEMA5B BEND6 RCC1 ZGRF1 ZNF207 USP53 ANK1 HAT1 ILDR2 CNOT2 PLPP1 SEMA4F ZNF561 HOMER3 GEMIN7 TSC22D2 YIPF1 POMT2 HSD17B14 MECR ZNF687 ZFHX4 DPH5 SNX14 AMZ2 USP8 EPN2 TPD52L1 PLK3 ZCCHC8 TASOR2 RALY TMEM9B PIGF ALG10 YY1AP1 RPE NDUFAF5 ACSL3 ADA BLOC1S6 CHTF8 TM9SF4 VPS13D SLC12A9 RPP40 RALGAPB MAP2 ZNF311 QTRT2 ANK3 MEIS1 ECHDC1 VCAN PAFAH2 STX16 TRMU ENOSF1 GRB10 GALK2 CHD8 TRIM26 ASCC1 GTF2H1 SYT1 C1RL TIA1 HDAC11 LIPH APTX FAM161A CCDC28B LEMD1 USP3 FAT1 BTD TLE4 PDS5A ST3GAL3 TLR4 SEPTIN3 TBC1D5 RIN3 VEZT KLRG1 PPRC1 ZNF274 PRKRIP1 KANSL1 RAB27A NFYA ICA1L PLAGL1 CDC42BPA CCDC159 SIRT6 DNMT3B ENTR1 LDAH SLC25A40 THRB INTS11 CCDC90B PHF21A ARL14EP ALPK1 DDX55 THAP6 PNISR SEZ6L2 UNC5B CNKSR2 RPL17 BBOF1 GOSR2 COPS3 CLDN12 HERC5 SPATS2 PLXNB1 CASP4 USP33 ACIN1 THEM4 STARD4 CPSF7 CHD3 ZNF764 SH3YL1 RPAP1 HEPH AKNAD1 ENTPD6 DGLUCY ARIH1 POLR2J3 SART3 KIAA1958 CSTF3 RFWD3 SPATA6 DGUOK PSME3IP1 RPL27 SLC29A1 SYTL1 MIER1 MEIG1 PPP1R12C PPP1R13B ZNF83 TMEM106A LARP4 CYB5R5 ZC3H14 MORF4L2 KCNMA1 ZNF136 ZNF714 SHF VPS29 DHRS11 CCDC150 CHFR SLC25A26 PTK2 MPI HIVEP1 TBC1D19 SLC25A35 FUS SENP2 HYCC1 TRPV1 HSPA14 ATG4B IFT74 EIF3E ZNF655 CSAD DMWD PI4K2A BTBD16 LRIF1 MEST BTN3A2 HHAT RNF34 METTL8 DENND2B NIPA2 STAG1 CENPO MSRB3 DHX30 DECR1 ZNF573 WARS1 RFX3 ZNF133 LSM14B ACTR10 RLIG1 TANK FAM193B PPIP5K1 BRPF1 LIG1 CIB2 ANKRD33B ZNF121 FKTN CNKSR1 STAT2 FAM76B SLC50A1 IFT56 CLHC1 NMRK1 PALM3 IVNS1ABP MACROH2A1 UBXN11 GNB1 BCAM ZSCAN31 EXOSC2 KANSL3 UBTF SBF1 RAD1 DLG1 CTBS TANC1 STOX1 RNPEPL1 RHBDD1 RIPOR2 SLC35D2 PXMP4 ZNF273 FLRT2 FAHD2A TOMM40L SPG21 NFKBID CD44 TBL1XR1 TMEM108 COPZ2 CEACAM19 SNRPN BCAR1 CEP78 SEH1L TCERG1 EDEM2 TPCN1 MOK AAMP GIGYF2 ZNF12 HDAC9 COL27A1 TAF2 R3HDM1 UBE2D4 NBPF3 ELF4 N4BP2 GMIP LRRC40 PACRGL METTL2B BRF1 SUCO ASB8 MOCS2 PUM2 PPIA SARS2 SLC68A1 FBXO4 BIRC5 GNPDA2 MXRA7 WASHC5 CD59 MAPRE3 ALDH18A1 GAREM2 NUDCD3 COL13A1 CHD2 ARHGEF28 NUP85 TFIP11 KDM4C EIF5A MYL12A ZDHHC13 RBM33 PPARGC1A MFF TAF1D FBXO15 IFI44L SORBS2 IDNK SCAF11 IKBKG ERCC6L2 SLC23A3 RCHY1 COPS2 MPDU1 YPEL5 FAM120C INPP4A SH3BP5 ANKS1B NUP98 PEAR1 DAG1 TMX2 PLEKHA1 MAX MTA3 NSD3 WASF1 CERT1 ADAM19 CTBP1 CCDC74A ANXA2 ARNT LMF2 PAPOLG PAX6 DOCK5 SETDB2 TMEM40 DRG2 NUP42 PKP4 SHMT2 UQCC1 CAMK2G BCAP29 OSBPL9 MDC1 FCHSD1 SH3BP2 FAM13B MGAT5B MRPS22 FAAH CLK1 CUTC ATE1 ASXL1 BNC2 SLC35B1 SLFN12 TNC DHRS2 LUC7L3 TEX30 FBXO33 RNF146 TRIM68 ELMO2 ZNF451 RGL1 RGS3 KIAA0586 EGF EHBP1L1 BCL2L12 BIN1 EI24 EPB41L5 PMS1 DMD MRPL1 DDAH2 PXYLP1 TAF9B REX1BD PPP2R5C KLHL12 BTN3A3 RICTOR PMM1 SFI1 TJP1 CFAP119 MAPDA NAV2 RWDD2B RHOJ ADCK5 TCF20 B4GALT4 SLC35D4 SECISBP2 IKBKB BAZ1A RO60 MDH1B POLG TMUB2 NLRC5 ZNF345 SCARB2 D2HGDH NRG1 NBPF15 TRMT2B GSN CDKL3 PTK2B SSC5D NCOA6 SLC1A3 NME6 POLD1 SPATS2L MICOS10-NBL1 SLC2A11 NEMF EXOSC1 STING1 NAA25 HP1BP3 UBXN2B PRPF39 POSTN NAP1L1 RAB34 TSTD2 UROS YKT6 SIRAL2 CELF1 DAGLB TPP2 SRGAP1 PLEKHB2 ARPC2 PGAP3 CFB USP32 THOC2 MGAT4B GOLGA4 ZNF202 MYADM PHRF1 ADGRG1 PMEPA1 AREL1 ATP5MG TOP3A SETD5 MEGF6 AAMDC CRACR2B ZNF226 YWHAH APRT CEP162 NR2C2 PISD BAHCC1 TMEM144 CHKB REPIN1 ATAD2B PLSCR4 CHN2 CRACD TAB2 NUMA1 PSEN1 PRMT2 SLC35F5 STEAP1B NAGK PTGR2 MYCBP2 DSE SPAG9 PCBP4 FAM149A EFHC1 TRIM16 PRKAR2A NOXO1 MAST4 KITLG FBXL3 TBCD ZNF516 TRERF1 ADARB1 KSR1 TRAPPC3 MIB2 TMEM126B TFDP1 PIKFYVE TACC2 PRDM5 FMNL3 AGBL5 PAXBP1 VMP1 CMC2 ARHGEF12 CPNE1 LYRM1 ZNF140 TENM4 RARG AP1G2 DCTD NME1-NME2 SUN1 RNF7 SH3D19 NDUFS8 CLSTN1 SIN3A PRPF40B SETD6 POMT1 CCDC163 GABPB1 SYNJ2BP-COX16 METTL23 RBM23 ABI2 TCF7L2 ZNF227 SMTN RSRC2 PXN VWA1 SSX2IP CCDC126 TNFRSF25 LDLRAD4 ASCC2 ITPR1 SPEG HADH DPYD EIF3H DNM3 FAAP20 UAP1 PTPN12 SLC38A6 FSD1 IDH3A HACD1 NUTF2 SNX10 ANKRD10 COP1 NBEAL2 SLC35F2 ZSWIM7 ZNF346 SLC44A1 MGME1 ZNF585B DVL1 AK2 TMEM53 HDAC10 ARL4A SEC31A GUF1 PTBP2 CDK10 ASIC1 ST6GALNAC2 RBMS3 PDK1 STXBP5 CRELD1 PRX OCIAD1 CYRIB INTS14 RYR3 EXOC7 WDTC1 OFD1 TIAM2 RC3H1 FRAS1 MIGA1 UBE2J2 ARID2 FILIP1L PIGX PPHLN1 CRPPA NPLOC4 AMOTL1 EEF1D ARL16 ZBTB38 CDIN1 JTB MDM2 RPAIN MICALL2 TOM1L1 SS18 MGAT1 KYNU ZNF707 ITGA3 MYB ZNF846 FNIP2 ZNF691 ARAP1 BORCS8-MEF2B FANCL HM13 EPB41L3 ADAMTS10 MTHFD1L TTLL5 PIGB COMMD4 TMEM68 SMARCA2 SEC22C EVI5 ERLEC1 TAF1 NR1H3 USP34 SLC4A2 MSL3 ARID3B APOLD1 MZF1 BAZ2B SMARCA1 PCED1B ST7 NDEL1 SAMD11 RDH5 RUNX1 MTHFSD TMEM134 PGAP2 MSANTD2 GBA1 PFKM TMEM91 PAXX ZNF195 ARFGAP2 ANKRD17 IFNGR1 HTRA2 CDC25C DNAJC13 KRABD4 MYL6 CENPT MEF2B HEATR5A HMBOX1 PAX8 WDR90 BCL2L11 SMPD4 PCK2 NID1 PDHB SPIN3 SNAP23 TMEM254 TTLL3 RAD51AP1 MPPE1 CRACDL RCBTB2 SLC16A3 TMEM175 FBXW11 NPHP4 ZNF365 TXK NRF1 GPBP1L1 ANAPC16 MOV10 MTIF3 NEIL2 GOPC ASAH1 WDR37 MAP7D1 GALE FAM219B ZNF639 CCDC14 OGDHL RGS7 MALT1 FASTKD4 UPF3A NLGN1 DZIP1L SYT14 C1orf50 PRUNE1 PLEKHA8 KAT6A RNF181 ENTPD4 ETNK2 DNHD1 PTAR1 NFATC3 ASPH TRMT10B DIS3 CLPTM1L SHPRH HLA-F LLGL1 ZC3H11A KYAT1 SIDT2 MRPS18C RPP30 FBXW7 SLC67A2 PDCD6 DPP8 FIGNL1 ANKRD11 ALG11 DEF8 SCART1 STK40 KMT2E MYSM1 RALGAPA2 RPS16 METTL22 SNCG PTGES3 BAX ARSJ FAM114A1 CLEC16A SMARCC2 BLTP1 CCDC169 REXO2 BANP KIF23 LTAP1 ATP11B TMBIM6 PWWP2A SEPTIN9 LETM2 ETF1 ITGB3BP LMBR1L SENP5 RPP14 KLHL13 UEVLD NPRL2 OBSL1 RPH3AL ECHDC2 GPR161 SLC41A3 TSLIG1 SNX21 GLB1 RPP21 IQSEC2 ILF3 SLC66A2 NAPRT ROBO3 MICU3 TMEM150A FBXO42 AP3S2 WBP1 NTPCR TZMP1 MRPS11 SLC25A14 SPTLC1 CLN8 NQO2 DNAJC6 CARS1 TEAD4 MAPKAP1 GULP1 TPM3 POLB MKNK1 PLPPR4 AMN1 RRBP1 KIF21A RBPMS NPL INPP5K C6orf136 CCDC43 ITPRID2 GLCCI1 EXTL2 ADORA1 CSF1R ALKBH6 EIF4G3 SGCB PRMT1 PQBP1 ARMC8 MRRF CDS2 SRRM1 PLPP2 PTPN18 BMAL2 EIF2AK4 PRH1 DUS4L ADGRV1 TMEM8B MAVS RHBDF1 FUBP3 ARHGAP22 PHC1 MPP3 CCDC82 ATP2C1 TMEM25 TOP6BL BECN1 RAPH1 ATG5 MYNN OPTN NOD1 STAC SEPTIN4 PTPDC1 NREP ZIK1 TMCC1 ARID4B NAPA OARD1 GATB COQ4 EEF2KMT ANAPC10 ACSL4 CYTH2 NPRL3 EDIL3 MTERF4 MADD GABARAPL1 EIF4A2 PLAU CSNK1G3 KHDC4 MYEF2 RGS5 METTL27 IQCJ-SCHIP1 BPTF PPIP5K2 ZNF76 HPCAL1 AKNA POLM AP2B1 DSC2 DPY19L4 SRSF6 KCNAB2 MICAL3 CCSER2 PRKD3 BORA RAB6A IDUA RAB11FIP3 CSNK1D ILK SMAD5 ZNF420 CARD19 GSTCD RNF217 NADK2 FOXP1 PRKX GIN1 ZNF619 PPP2R2A DCLK2 ZNF618 NRSN2 ZNF239 MAGOH DAP3 DHRS4 XXYLT1 DRC10 BIRC6 ACADVL COPS6 NT5E CCDC157 DTX2 CNEP1R1 RHOC SDCCAG8 HSP90AA1 ZNF862 GPATCH2L ARL13B PPP2R1B MAGIX MRTFB RPS24 SPPL2B THOC6 SEC31B ARHGAP17 KANK2 LCORL PUF60 CAMKMT KRT15 ZNF446 SLMAP APOL3 RAN SLX9 ODF2L DTWD1 SNRNP70 SEC13 TMEM141 TYW5 SP140L LRATD1 ORC4 DPM1 ARHGEF40 CASK ZFC3H1 SFXN5 RABL2A CNPY3 MIPOL1 LTBP1 SNRPE PTPN4 NSFL1C IKBKE COL7A1 IL15 RPS8 MAP3K3 MSH5 NUBP2 ITGA6 MSI1 PCDH15 WDR27 TMEM45A STON1 CCNL1 SREBF1 CCDC24 SCOC NSD2 PRR3 IFT88 TMEM11 BUD23 TDP1 PINK1 CREBZF SAMD9L MPDZ AAK1 KTN1 KMT2A PIH1D1 YIPF3 TPCN2 BOC CHCHD7 CCDC91 PCGF3 MIOS RABGAP1L SCN8A CEP192 MEIS3 SCARF2 PPP1R7 ANKRD36C BCLAF1 NLRP1 RPS15 ZNF75A SKAP1 GALNT13 CERS4 DYRK4 SLC25A23 TSC1 COG7 SPRED2 CARD8 ACD RAD52 FOXN2 PLPPR1 GRIK4 ZFX BTBD10 ELP2 RBKS ENDOV METTL5 PADI3 SYNRG U2AF1L4 TMEM18 WDR81 RAB5B HIC2 TUB MLC1 JAKMIP2 ANKHD1 SH3GLB1 IL15RA PPIL3 THBS3 DENND4A TMEM14B TBC1D25 CDKAL1 POLR3GL EPB41L1 ZNF875 SETD4 EML1 EEF1AKMT2 KIAA1217 STPG1 ERGIC2 PIDD1 TRA2A HCN3 PHYKPL GLS2 P4HA2 GLT8D1 GFPT2 SPNS1 DDX52 DDX3X TMEM218 MACF1 SMUG1 USF2 MSTO1 TECPR2 TMEM126A PRPSAP2 CCDC136 PLPP5 RUNX2 SORBS1 MTG1 DPY19L2 TTC13 VPS26C EFEMP1 SYP SGCE ZNF692 ZNF821 GTF2B FEZ1 MLLT10 CEP170 HNRNPD COX11 CCDC66 GFAP BKGD SRPK2 PBRM1 RNF4 ZMYND11 APBB3 PYROXD2 ATXN7L1 RPUSD3 TUBE1 XRRA1 PRKCD IL11RA TCTN1 PIGO UBE2V1 ABCB8 SPG7 ACSBG1 NDUFAF6 NGLY1 RNF123 KLC1 C9orf72 COL12A1 DBF4B ZSCAN5A EEF1AKMT1 ADCK1 VEGFA CXXC5 GCKR KDM2B CBX5 CD99L2 ZBTB20 CCP110 TUBGCP5 NEK6 EAF2 GAL3ST1 SCHIP1 TRAPPC2L C21orf58 KIF3A WASHC2A XPNPEP3 CCNL2 NUDT7 NTAQ1 TNRC6A CSGALNACT2 CTBP2 RBM6 CLK4 POLDIP3 PI4KB TBC1D12 CLK2 INPPL1 CACNB3 ARHGEF9 CTSB CLMN OS9 CAPN7 NEBL WNK1 ZNF780B CHTF18 CTNND1 SCAF8 PICALM TNRC6C VPS13B CCNJL APOOL NIPSNAP2 EPS15L1 ATG9A PARP12 CREM RAPGEF6 RGS12 AGTPBP1 PLA2G4B CRLS1 BDH2 HIRA CEP70 BOLA2-SMG1P6 MRPL9 PSME1 GUK1 GABBR1 SLC35G1 TEAD1 GBP5 MAP4K4 SNUPN PRR14 TNS2 TAS2R14 LRRC56 MASTL PITPNA CEP57L1 PARL ABHD2 SFMBT1 RNF138 ANKRD36B SPG11 MAPK9 NBPF11 NAXD MAPK12 SALL4 OGFOD3 YAF2 TARBP2 ZSCAN21 TMEM39A NUP50 ZNF112 XPA RBM20 SUPT20H RAB40C RBAK-RBAKDN PAG1 MTHFD2L CAST GALNT11 CEBPZOS UNK YWHAB MKRN2 RAD51D FRS2 IL17RA IL1RAP SLC38A12 GATAD2A AFMID APC2 USP54 WASHC2C PPIE UPP1 POU6F1 TTLL7 GSAP PLSCR3 MYO1B ATP5MC1 UFM1 GNB5 LMO3 IL31RA KCTD20 LRR1 TSEN54 LRP8 LTBP2 DNAAF9 SBF2 RASAL2 SLC39A9 STOML1 MCU MON2 UBAP2 BICC1 FMR1 ARMC9 E2F6 HMGN1 PPOX ZNF438 HYCC2 ZDHHC3 STON2 JADE1 PDXDC1 EYA4 TBCE FERMT2 PAM ACAD8 AK6 ATP7A MTRR NBPF9 HDAC4 CDKL5 PIP5K1B PID1 ABRAXAS1 CARF EPB41L2 SMYD3 ERVK3-1 LCLAT1 LETMD1 OAT PIP4K2A CS LBHD1 RHOT2 ORMDL1 ZMIZ1 TSACC CD46 MRPL33 KDM5D NOC3L POLR1B ITFG2 ZNF536 VLDLR SUGCT POFUT2 IMMP1L MBNL1 CD1D CAPRIN2 RPRD1A GMPPA POC1B RERE LUC7L2 IQCB1 DHPS PHGDH STX6 TRIM5 NPAS3 TSEN15 VPS28 STAU2 POLR3D ATP13A3 PARP16 NDOR1 HFE SPOP PTK7 ZFAND6 CDC14B BCLAF3 CDK5RAP2 EXOG DRC8 BTBD19 ZNF84 MTCL1 LIN7B SEC11A TVP23C-CDRT4 GPM6B UBXN8 TMEM44 GABRE CCDC33 L3MBTL1 EVA1C CSTPP1 LUC7L NAV3 IFI27 ANAPC11 IFT81 STARD5 ZNF43 STRADA TCF3 CSAG1 BEST3 FNDC3B CHN1 HDAC8 ARHGEF18 EPHX1 NIF3L1 CLASP2 ST7L MYO18A RAB3GAP2 FBXW8 GPM6A CTIF IVD MICU1 BCHE MED4 TTC23 NFU1 MOSMO TRIM2 KRT8 FYN MRPL3 DHX35 MAP3K7 RBBP7 SIRT7 SPC24 PARD3 CCDC88A FGFR4 TMEM51 RANGRF AGPAT2 HSD11B1L RBM39 PNPO CYFIP2
Column: elife-98152-supp8.xlsx-rMATS_hnRNPU-Unnamed_14

Genes (168): C6orf52 DPH5 RPS6KA3 CEP70 LMCD1 MYO9B SREBF1 INPP1 ZNF519 KLHL24 ARMCX5-GPRASP2 IGF2BP3 FXR1 STARD9 TMCO4 PPP6R3 SLC25A37 SHKBP1 SLC9A5 TAPT1 HDHD2 LONRF3 LZTFL1 SCYL1 DNAAF4 HSF4 DPY19L2 ANKS3 MYO18A RPLP0 DPH7 FLAD1 DDT RAD51AP1 DYNLL1 PTS NID2 AZIN2 RELB RPS3 MCTP1 TTC23 RNF121 TFG CYP20A1 DLST ZNG1A IFFO1 MPPE1 NUMB MRPL9 EXOG WDR20 RBM6 GPX8 SPIN1 TMEM258 SERAC1 RBCK1 ERLIN2 CCDC14 LMBR1 ZNF320 GTF2H2C NASP INO80E ZNF350 PUM1 ERCC1 TBC1D19 BRIP1 TBL1XR1 TXNDC11 GLT8D1 ZNF30 AMIGO2 BLOC1S6 ATP8B1 RAPH1 CCDC24 RNF216 SLC35F5 CINP ACHE STAT2 EFCAB12 MMS22L GPATCH2L TAF5L KLC1 GALT HACL1 SSX2IP GLCE ASH1L GPATCH8 CREM ZNF562 ZNF707 TSC1 DLG1 CARD9 CCDC91 LDLRAD3 CARHSP1 MROH6 DNHD1 TRIM27 CTNNB1 UBQLN1 MGST1 MTHFR BMAL1 CCDC17 CDK10 STK39 IL31RA OSBPL9 ZNF189 PPFIA4 JAKMIP3 CAPN10 ZNF500 CERT1 TUSC3 DCUN1D1 TAF15 CSK GABBR1 ARF1 C2orf76 CNNM3 CHD8 TMEM150A CCDC78 TAF1A TM2D1 OCEL1 EML5 ANKMY1 AMT TTC6 SVIL DOP1A B9D1 SMARCE1 PKIB MRPL55 SEPTIN4 TBC1D5 YPEL5 ICE2 DCAF4 SLC7A2 THUMPD2 CLK4 ARHGAP32 SHF CTNND1 SSR2 FANK1 UBN2 ATP5F1C PRSS27 USP53 SYTL1 SPG7 STX2
Column: elife-98152-supp8.xlsx-Overlap_SERBP1_hnRNPU-Unnamed_1

Genes (185): ZNF140 PRR14L IKBKE TBC1D5 CCDC14 SNCG PLSCR4 TSACC TSC1 CSNK1D ZNF43 CLDN12 MYL6 TMEM175 BKGD CENPT DOP1A STAC C3orf18 TTLL3 MOK SPATS2 KIAA1958 UQCC1 PRR11 SHF PARD3 YIPF1 RARG POLM GALNT11 TJP1 TASOR2 THBS3 LETMD1 YY1AP1 EPB41L1 KLHL8 EIF4G1 CHD8 ATOSA RAB27A ASIC1 NPLOC4 SPG21 CSGALNACT2 SDCCAG8 GIN1 DDX55 ANXA2 KIF3A NDFIP1 MAP3K3 SLC38A12 ARHGAP17 DDX3X DYRK4 SORBS1 COL13A1 PIH1D1 C21orf58 POMT1 IFT88 ZNF180 ELF4 CSTPP1 GPM6A CLMN CELF1 RABGEF1 NFYA ZNF311 SPG11 TEAD1 ANAPC10 HM13 YKT6 TMEM150A SCARF2 MSANTD2 FAM13B COX11 IL15 PLPPR1 POLD1 SCARB2 PHF21A GNB5 CDK10 SLC25A40 MEIG1 MEST SYTL1 MEGF6 FMNL3 DPY19L4 LBHD1 MEIS3 FYN LUC7L INTS14 AMOTL1 MECR RFX2 ADCY7 SGCE ZNF136 HEPH TRA2A NUDT7 SSC5D ADCK1 KIF21A GSTCD UBXN8 HMBOX1 PIDD1 ZSCAN21 SYNGAP1 BCAR1 SLFN11 MDM2 BIRC5 FBXO15 FBXW7 HCN3 SYP TMEM14B CCDC91 OAT GTF2B DCAF5 HSD17B14 LIPH ORMDL1 UNC5B PPP2R5C GMIP CEP192 PPIL3 ATG9A TBCEL TDG CLHC1 SIRAL2 MASTL TDP1 XPA SP140L TSLIG1 STEAP1B SPAG9 ADAMTS10 POC1B RFX3 LDAH ATP7A PACRGL ST7L DHRS2 YAF2 VWA1 YWHAB DLG1 UBE2J2 NBPF3 MYSM1 GABBR1 RALGAPB GAREM2 SPATA6 ROBO3 EDEM2 RAD51AP1 VLDLR RBBP7 NME6 ALPK1 PPP1R12C MOV10 THRB ARMC8 BEND6 CYFIP2 SPAG17
Column: elife-98152-supp8.xlsx-Overlap_SERBP1_hnRNPU-Unnamed_16

Genes (9): SLC47A1 RPS3 NFATC3 RAP1B RABGGTB RPL13A UCHL5 PPHLN1 EIF4A2
Column: elife-98152-supp8.xlsx-Splicing_events_in_snoRNA_hosts-gene_symbol

Genes (261): AP2M1 DDX5 PIP4K2A RPL17 YWHAZ RPS10 PCBP1 UBA1 SPTAN1 HSPD1 RBM3 RPL23 RPL27 RPL13 RPL7A STXBP1 RPL19 MYH9 LANCL2 RPL3 APEX1 XRCC6 RAN RPS19 PSMD14 HSPA5 RPL11 EEF1B2 SNRPD2 SEC22B PEA15 CAPRIN1 COPS4 SNRPD3 MYH10 UBAP2L RPS4X EDF1 PSMD4 RPL36 RPLP2 XRCC5 SEPTIN7 IDH2 RPL26 FHL1 COPS3 TUBB2B ATP5F1A EEF1A1 YWHAH AARS1 PIN1 SCRN1 RAB8B SET G3BP1 PIP4K2B RPL15 AP2A2 TAF15 GAPDH RPS17 ACTB SERBP1 FARSB NSF GFAP EIF4G1 PDAP1 SYN1 CAPZA1 RPL27A SEPTIN11 CAMK2D TSLIG3B RPS14 RPL12 PFKP RPL6 RPS25 SSB LRRC47 PSMD11 TUBB4A STX1B DDX3X RPL18A FASN EEF1G PARP1 EEF1A2 CCT8 YBX1 EWSR1 RAB2A CCT2 HNRNPA1 EIF2S1 RPS3A PPP2R2A RTN4 EPB41L3 DNM2 DDX17 HSPB1 KIF5B DNM1 NUCLEOLIN PSMD12 HSPA9 NAPB YWHAB PRDX2 CCT7 RPL10A RPS18 TUBA1B HSPA8 RPS24 RPS11 CIRBP PSMC1 YWHAQ PSMD13 RPS3 TUBA4A RPL30 MAPT NMT1 PSMD1 TUBB4B NPM1 PPIA RPL7 EIF3E RBMX RPLP0 DDX1 SSBP1 PPP2R1A RPL21 SEPTIN6 RPL23A AP1B1 RPL4 USP5 EIF4A2 RPS13 MAP1B HNRNPM TRIM28 RPL29 RUVBL1 SNRPA RPL32 ENO1 SRSF3 EIF2S3 AP3B2 RUVBL2 HSPA12A CCT6A TCP1 DDB1 PSMC5 AK1 RPL35A RPL14 PSMD8 RPL8 RPS2 MYL6 FKBP3 RPL22 LDHA CCT3 EIF4A1 SFPQ APP ITIH2 RPS6 VIM ILF3 CCT4 RPL31 EIF5A RPS27A CCDC124 P4HB APOE HSP90AB1 RPL5 FSCN1 EEF2 PSMC2 PPIB LANCL1 PA2G4 FUS HNRNPA0 SRP14 SYNJ1 MAP4 PDIA3 RPL24 PTBP1 RPS23 ACTBL2 HNRNPR YWHAG HNRNPK TLN2 TUFM RPS20 RPS7 TUBB PSMD3 HNRNPA3 RPS16 RPS9 HNRNPC YWHAE HSPH1 PSMC3 HNRNPA2B1 KIF5C TUBB3 CDK5 RPL38 VAMP2 STRAP RPS5 RPL35 PABPC4 NONO SYNCRIP EIF2S2 RPS8 WDR1 HSP90AA1 RPL13A HNRNPU GPI PGAM1 EIF4H ACTG1 RPL28 CAMK2B PABPC1 HNRNPD DCTN2 PSMC4 PSMD2 RPL34 MAP2 CFL1 CNDP2 DHX9 TUBA1A RTN1
Column: elife-98152-supp9.xlsx-Tau_Aggregates-Gene_Name; elife-98152-supp9.xlsx-Summary-Unnamed_9; elife-98152-supp9.xlsx-MO_IDPs-Unnamed_14; elife-98152-supp9.xlsx-MO_G4_binders-Unnamed_13; elife-98152-supp9.xlsx-MO_PAR_PARy-Unnamed_14

Genes (6): PSPC1 CPSF6 NONO HNRNPM SFPQ NUDT21
Column: elife-98152-supp9.xlsx-Summary-SERBP1_interactors; elife-98152-supp9.xlsx-MO_G4_binders-Unnamed_3; elife-98152-supp9.xlsx-MO_PAR_PARy-Unnamed_4

Genes (146): RPL21 RPL14 PABPC4 HNRNPD CAPZA1 PSMD2 SPTAN1 DHX9 SRSF3 RUVBL1 CCT7 RPL5 RPL4 HSPA8 DDB1 CCT4 RPS13 RPL30 RPL23A RPS3 G3BP1 RPL13 HNRNPU RPL24 RPS9 HNRNPA0 RPS16 YWHAH RPS3A RPS5 RPL13A DDX5 TCP1 RPL7 SRP14 CCT6A RPL27A HNRNPK PARP1 PTBP1 RPL11 NONO EIF3E RPL8 RBMX HSPH1 ACTB RPS24 STRAP RPS4X EIF2S2 EIF4G1 YBX1 RPLP2 EEF1G RPL35A YWHAZ HSPD1 ILF3 HSPA9 RPLP0 FASN DDX17 RPS7 RPS25 SSB RPL29 RPL23 SET FARSB RPS10 RPL12 MYH9 TRIM28 RPS8 RPL34 UBA1 HNRNPM RPS18 SNRPD2 CCT8 RPL22 RPS6 SYNCRIP RPL17 CAPRIN1 PSMD3 RPS14 RPL35 RPL15 RPL7A RPL27 RPS2 EEF2 YWHAQ TUBA1B DCTN2 HNRNPC YWHAG MAP4 ACTG1 XRCC6 PPP2R2A RPL3 HNRNPR HNRNPA3 RPS23 DDX1 EIF2S1 RPL6 RPL19 RPL26 RPL28 YWHAE COPS4 CCT3 PABPC1 SSBP1 RPL18A RPL36 EEF1B2 NUCLEOLIN TUFM RPS11 RPL31 EIF4A1 PPP2R1A RAN XRCC5 CCT2 PSMC4 NPM1 HNRNPA2B1 RPS27A EIF2S3 RPS20 TUBB4B SFPQ YWHAB DDX3X HNRNPA1 RPS19 SNRPA RPL10A RPL32 HSPA5
Column: elife-98152-supp9.xlsx-Summary-Unnamed_1; elife-98152-supp9.xlsx-MO_IDPs-Unnamed_5; elife-98152-supp9.xlsx-MO_IDPs-Unnamed_26; elife-98152-supp9.xlsx-MO_G4_binders-Unnamed_4; elife-98152-supp9.xlsx-MO_G4_binders-Unnamed_25; and 2 more

Genes (30): DHX36 ATXN2L PABPC4 ELAVL1 EIF3B EIF4G1 MOV10 CAPRIN1 DDX1 FMR1 EIF2S1 IGF2BP1 PRRC2C PABPC1 DDX6 YTHDF2 IGF2BP3 LARP1 YTHDF3 HNRNPK GIGYF2 LARP4 CSDE1 DDX3X RBM4 VCP G3BP2 NUFIP2 G3BP1 YBX1
Column: elife-98152-supp9.xlsx-Summary-Unnamed_2; elife-98152-supp9.xlsx-MO_IDPs-Unnamed_6; elife-98152-supp9.xlsx-MO_G4_binders-Unnamed_5; elife-98152-supp9.xlsx-MO_PAR_PARy-Unnamed_6

Genes (15): SART1 LOC102724594 FBL SMN1 PRPF31 SART3 HNRNPA2B1 NOLC1 NOP58 SRRM2 PRPF4 PRPF3 DKC1 EFTUD2 FMR1
Column: elife-98152-supp9.xlsx-Summary-Unnamed_3; elife-98152-supp9.xlsx-MO_IDPs-Unnamed_7; elife-98152-supp9.xlsx-MO_G4_binders-Unnamed_6; elife-98152-supp9.xlsx-MO_PAR_PARy-Unnamed_7

Genes (71): SRPK2 IK DDX17 LUC7L2 SF3A3 THRAP3 BCLAF1 PRPF4 PNN PRPF3 BCAS2 SRRM2 POLDIP3 SART1 SART3 EIF4A3 LOC102724594 SRRM1 SRSF3 SRSF2 SF3B1 SF3B2 ALYREF PRPF8 CHTOP NONO CDC5L ASCC3 ACIN1 RBM39 SFPQ SRPK1 HP1BP3 THOC2 U2AF2 SRSF7 SRSF5 PSPC1 SMC4 SRSF9 DHX15 EFTUD2 PRPF6 PRPF19 DHX36 COPS4 SNRPA1 MTREX PLRG1 SRSF6 PABPN1 CPSF6 HSPA1A ATXN2L SMU1 SRSF4 LUC7L3 SNRNP40 PRPF31 SNW1 HNRNPU SAP18 RBM4 SF3A1 SRSF1 ZC3H18 NPM1 DDX5 SNRNP70 RBM10 RBM14
Column: elife-98152-supp9.xlsx-Summary-Unnamed_4; elife-98152-supp9.xlsx-MO_IDPs-Unnamed_8; elife-98152-supp9.xlsx-MO_G4_binders-Unnamed_7; elife-98152-supp9.xlsx-MO_PAR_PARy-Unnamed_8

Genes (162): RBM14 LYAR EEF1D RAE1 PDCD11 DDX24 RPL3 RRP12 NOLC1 NOP16 PES1 HSPA8 CPNE3 SRPK2 RPL7 SPTBN1 MYBBP1A PHF6 ILF2 NOP58 SF3B1 NPM1 NUCLEOLIN SRSF5 RPL7A GRB2 PRKDC DHX37 DDX18 CKAP5 UPF3B KRI1 PSPC1 PTBP1 EIF3A ACIN1 RPL5 HNRNPM RPL4 EXOSC1 PWP1 C1QBP TCOF1 FTSJ3 H1-10 RPS13 SMARCA4 WDR36 EIF4A3 MTDH TBL3 RPS6 GNL3 NOC2L PYM1 MRPS27 RPL18 BCAS2 ILF3 RPL23 RPF2 DDX5 MRPS15 RPL27 FXR1 MRPS31 NKRF RPL26 DDX21 DDX17 RPS14 ADAR SMC2 NAT10 GTPBP4 POLR1C GTF3C1 EBNA1BP2 RAN FBL MACROH2A1 CDK4 RPS19 RPL35 PELP1 RRP1 DHX9 SMARCA5 NSUN2 RCC2 BYSL PLRG1 HSPA9 RPL12 RPS25 RPS3A RPS3 MTREX TSR1 RPS9 RPL13 DEK KRR1 DDX54 DDX31 SRSF9 MRPS9 RPS10 DHX15 RSL1D1 XRN2 NOP2 GRWD1 MRTO4 PARP1 XRCC6 CHTOP POP1 EIF3L WDR18 CTCF RBM4 SSRP1 NONO NOP56 BOP1 RPL11 RPL13A RPS7 RPL36 FMR1 SF3B3 DDX50 SCAF11 GTF3C3 TOP1 FLNA PNO1 RPS11 RARS1 XRCC5 ZNF207 MDN1 DDX27 DDX47 RPS27A DKC1 PPAN RRS1 DDX23 GNL2 TRA2A POLR1A NOM1 RPL23A SDHA MAGED2 RBM28 RPL19 RFC1 RRP1B POLR2E
Column: elife-98152-supp9.xlsx-Summary-Unnamed_5; elife-98152-supp9.xlsx-MO_IDPs-Unnamed_9; elife-98152-supp9.xlsx-MO_G4_binders-Unnamed_8; elife-98152-supp9.xlsx-MO_PAR_PARy-Unnamed_9

Genes (11): IGF2BP3 DDX6 CSDE1 MOV10 UPF1 IGF2BP1 YTHDF2 TOP1 ELAVL1 YTHDF3 CAPRIN1
Column: elife-98152-supp9.xlsx-Summary-Unnamed_6; elife-98152-supp9.xlsx-MO_IDPs-Unnamed_10; elife-98152-supp9.xlsx-MO_G4_binders-Unnamed_9; elife-98152-supp9.xlsx-MO_PAR_PARy-Unnamed_10

Genes (8): BCL11A BCL6 CPSF6 NONO SFPQ NUDT21 PSPC1 HNRNPM
Column: elife-98152-supp9.xlsx-Summary-proteins_overall; elife-98152-supp9.xlsx-MO_IDPs-Unnamed_13; elife-98152-supp9.xlsx-MO_G4_binders-Unnamed_12; elife-98152-supp9.xlsx-MO_PAR_PARy-Unnamed_13

Genes (86): ZFP36 DDX3X YBX1 G3BP1 IGF2BP1 PABPC1L DDX1 DDX19B ATXN2L TIAL1 LARP1B RC3H1 C9orf72 NXF1 UBAP2L LIN28A CIRBP EIF4G1 MOV10 ATXN2 RBPMS STAU2 LARP1 CAPRIN1 PUM2 PABPC4L HIPK2 PABPC4 RBM4 DAZAP2 KHSRP G3BP2 BPI OGFOD1 DYRK3 ZFAND1 ZNFX1 LARP4 PABPC1 CSDE1 PRKAA2 ROCK1 LSM14A PRRC2C LARP4B RNF135 DDX19A NUFIP2 YTHDF3 HNRNPK GRB7 STAU1 DDX6 MCRIP1 EIF2S1 DHX36 PQBP1 CELF1 HABP4 EIF4E FMR1 TIA1 GIGYF2 CASC3 PABPC3 PUM1 RBFOX1 MCRIP2 VCP ENDOV KPNB1 TARDBP PABPC5 ELAVL1 RPTOR EIF3B IGF2BP3 NANOS3 YTHDF1 MBNL1 YTHDF2 IGF2BP2 CTSG TRIM25 DDX25 RC3H2
Column: elife-98152-supp9.xlsx-Summary-Unnamed_10; elife-98152-supp9.xlsx-MO_IDPs-Unnamed_15; elife-98152-supp9.xlsx-MO_G4_binders-Unnamed_14; elife-98152-supp9.xlsx-MO_PAR_PARy-Unnamed_15

Genes (59): FBLL1 NOP58 FMR1 ICE2 HNRNPA2B1 COIL ELL NPAT USPL1 HSPB7 DKC1 EFTUD2 ICE1 CDK2 NOP10 TOE1 GEMIN4 PRPF31 USH1G GARIN3 TGS1 XPO1 HMBOX1 PHAX WRAP53 AK6 LSM10 NHP2 ZNF473 PRPF3 ZPR1 FBL SIRAL1 LOC102724594 EAF1 ANKS1B OIP5 NOLC1 TRIM22 SRRM2 SMN1 DDX42 RDM1 ZC3H8 SMNDC1 FRG1 SART1 PRPF4 HINFP GAR1 ISG20 EWSR1 ARIH1 LSG1 HABP4 SNRPC ANGEL2 SART3 DDX46
Column: elife-98152-supp9.xlsx-Summary-Unnamed_11; elife-98152-supp9.xlsx-MO_IDPs-Unnamed_16; elife-98152-supp9.xlsx-MO_G4_binders-Unnamed_15; elife-98152-supp9.xlsx-MO_PAR_PARy-Unnamed_16

Genes (418): TAF5L SRSF3 SPOP PASD1 COPS4 RMI2 SF3A3 NSL1 DNAAF1 SMC5 MSL1 U2AF1L4 THOC3 TERT ATPAF2 KLF15 ZNF830 TREML1 RREB1 UNC45A SRP54 ERBIN LUC7L3 ZC3H18 RBM25 DHX15 E2F7 DDX39A NR4A2 PABPN1 SYF2 PNISR MBD1 SCAPER SRRM2 CWC15 BAZ2A CLK2 AFDN INPPL1 C12orf57 MAPK9 CRNKL1 CACTIN CLK3 TRIP12 SRPK1 RADX CARMIL1 THOC1 RBM27 ZNF638 GADD45A RBM15 ATF4 SLC28A1 SF3A1 ATXN2L PPIH ATP6V0A1 ZNF217 TEPSIN BCAS2 RING1 POLI GLIS2 ACIN1 SREK1 PRKACA NOC3L ITPKC NRDE2 PDX1 ILRUN DACH1 PRKAA2 AK3 NEK6 PRPF6 SRSF8 DYRK3 PRPF40A STK17A SFPQ LPXN SAP130 APEX1 SRSF1 SRSF4 EIF4ENIF1 AR TMEM179B CNOT7 LHPP HEXIM2 CDK12 DDX39B RBM4B SGK1 EP400 SLU7 CCNL1 SMC4 IK SMURF2 H2AX PIP5K1A HNRNPU SDE2 NRIP1 FIBP NXF1 POMP PPP1CC TUT1 POLR2D TAP2 TCERG1 PRPF4 TOE1 UHMK1 SLC34A1 LUC7L2 SNRNP40 HSPA1A EFTUD2 DGKQ RNF34 SF3B2 NUGGC GLI3 SF3A2 THRAP3 IL16 RSRC1 SURF2 MAGOH ZBTB18 GCAT RBMY1J AKAP17A HABP4 HSPA1B CMYA5 CCNB3 SRY SNRPA1 GLI2 ABITRAM LOC102724594 PPP4R3A TCIM HSF4 CWC25 RNPS1 FAM76B CTR9 VPS72 ASCC3 PARN ELL3 GPATCH2 RBM14 ALYREF ARL6IP4 THAP7 SARNP PLRG1 CDC25C SRSF6 TIMM50 NSRP1 U2AF2 FEV SON GTF2H2C_2 CDC5L PPP1R8 DENND1B SRSF7 MAPT HDAC4 SF3B1 SNW1 NDUFB1 PSKH1 ADAMTS4 REXO4 NCBP3 ZNF395 CHD5 BASP1 AAGAB CDYL CACNB4 PLCB1 JADE1 CASC3 PIAS1 MEOX2 GTF2E2 POLDIP3 OSGEP APBB1 COP1 HIKESHI TCF12 AKAP8L SDCBP2 RBM19 SYNPO2L WT1 SLC2A4RG NFATC4 KAT6A MEF2C EAF2 PPP4R3B TOPORS TRIM22 DYRK1A NR0B1 TAB1 DAZAP2 GTF2H2 CD2BP2 SNURF CSNK1A1 PYHIN1 EIF4A3 SMU1 PRP4K BNIP3L PATL1 BRD1 TRIM69 PIAS2 PHF7 METTL3 PPIG LIMK1 ARHGAP18 SRSF9 EPAS1 SFMBT2 SRSF12 PIN1 HOXA6 ALKBH5 SNRNP70 PRCC YTHDC1 PPIE DZIP1 ASCC2 SRSF11 SPRTN SERPINB13 NUP43 DHX36 SCNM1 LMNA DUSP11 DDX17 MECOM NAMPT PLAG1 CDK13 API5 MORF4L1 ATOH8 HBP1 KIF22 CBY1 CIRSR THOC7 FAM76A HP1BP3 EAF1 HECTD1 DUSP10 OGG1 SETD1B PNN S100PBP SART3 HIF1A CHTOP IFI16 MAML2 PRPF40B GRK5 RBMY1A1 DDX46 ZC3H14 CCNL2 PSME4 CRY2 SNRPB2 VIRMA TFIP11 BDNF PPP1R16B HIPK1 RCHY1 MAML3 KAZN FNBP4 ZBTB16 CBX4 TENM1 AP5Z1 RBM39 SEC14L3 PIAS3 ZC3H13 NME8 EHMT2 DGKZ SAP18 SART1 CDC40 YLPM1 MOCS2 CBLL1 HEATR5B NR3C1 MBD4 MAPK14 FOXO4 SMC6 FTO NXT1 RNF113A RBM4 RBM11 PCBP1 CHRNA3 ASCC1 MTREX IL15 TRIP11 RBM15B FAM107A SRSF2 WAC BARD1 CXXC1 HDAC5 RFXAP PRPF19 THOC2 RUFY1 ESX1 MAML1 CDC34 THOC6 GTF2H4 PRPF8 DOCK1 KMT2E PSPC1 DDX42 AFF2 PRPF18 ZNF106 CWC22 WBP4 HIF3A HSPB3 SRSF10 ABHD17A ELL PRKN SRPK2 WHR1 BMP2K NONO RBBP6 SRRM1 USH1G RBM10 SETD1A NCAPG2 NFKBIZ OIP5 PQBP1 WRN FAM193B CPSF6 SUMO1 DNAJC11 AK6 SOX2 PACSIN2 RBM8A EPOR WTAP FNDC1 PRKAA1 GATAD2B BCLAF1 FBXL4 PHF5A NPM1 SMNDC1 POU4F2 GATAD2A SRSF5 PRPF3 PRPF31 MSX2 TBXA2R DDX5 FYTTD1 USP36 BRD2 SIRT7
Column: elife-98152-supp9.xlsx-Summary-Unnamed_12; elife-98152-supp9.xlsx-MO_IDPs-Unnamed_17; elife-98152-supp9.xlsx-MO_G4_binders-Unnamed_16; elife-98152-supp9.xlsx-MO_PAR_PARy-Unnamed_17

Paper: PMC11820137 (part 8 of 9)
